Paper: PMC8273763
Source: Rummagene, which extracts columns of genes from supplementary tables. Genes are given as human symbols even where the study used another organism, and not in the table's order.

Column: fgene-12-676791.nxml--Gene_ID
Caption: a strong predictive power for the presence of embryos in the uterus (Figures 2C,D; **Table 1**)  The list of parameters of factors identified by ROC analysisSUGT1PPIDNMRAL1DBIPDLIM1PEBP1LOC615026; PRSS1; LOC780933PRDX5LDHBCAPGPSMA1AKR1B1TXNGSTP1ENO1PNPEFHD1LOC100851864; CKB
Genes (16): CAPG, NMRAL1, TXN, PRDX5, PSMA1, AKR1B1, SUGT1, PEBP1, DBI, EFHD1, LDHB, PDLIM1, GSTP1, PNP, ENO1, PPID
